Gene lists read by software from the paper's tables and supplementary files (Rummagene). Names were converted to human gene symbols, whatever the organism studied; row order is not kept.

Genes (26): AKAP9 ALDH2 ALK ARID1B ATRX CCND1 CDK4 CDKN2A COL2A1 DICER1 FAS FOXR2 GRIN2A MAP2K4 MDM2 MTOR MYCN MYO5A NF1 PLAG1 ROBO2 ROS1 TERT TET1 TET2 TNFRSF14
Column: CNR2-5-e1616-s001.xlsx-Table_S2_Mutations_and_CNVs-MasterID
Caption: Twenty subjects were evaluated for feasibility and safety. Table 1 and Table **S1**  Appendix S1: Supplementary Information  Click here for additional data file

Genes (16): ALK BRAF HDAC2 HDAC8 HDAC9 KIT LCK LIN28B MYCN ODC1 PDGFRA PDGFRB RET SOX2 SRC STAT3
Column: CNR2-5-e1616-s001.xlsx-Table_S4_-_RNA_z-score-Unnamed_0
Caption: Twenty subjects were evaluated for feasibility and safety. Table 1 and Table **S1**  Appendix S1: Supplementary Information  Click here for additional data file

Genes (13): ALK HDAC2 HDAC9 KIT LCK LIN28B MYCN ODC1 PDGFRA RET SOX2 SRC STAT3
Column: CNR2-5-e1616-s001.xlsx-Table_S5_-_Methylation_data-Unnamed_0
Caption: Twenty subjects were evaluated for feasibility and safety. Table 1 and Table **S1**  Appendix S1: Supplementary Information  Click here for additional data file

Paper: PMC9675391
